Paper: PMC4964571
Source: Rummagene, which extracts columns of genes from supplementary tables. Genes are given as human symbols even where the study used another organism, and not in the table's order.

Column: srep30709-s6.xlsx-In_trans-Unnamed_3
Caption: Supplementary Table S9
Genes (6): CYP2E1, HMGCS2, ACAA2, ADH4, DGAT2, FADS2
